Paper: PMC5012510
Source: Rummagene, which extracts columns of genes from supplementary tables. Genes are given as human symbols even where the study used another organism, and not in the table's order.

Column: 41588_2014_BFng3010_MOESM73_ESM.xlsx-S12b_Gene_overlap_details-Unnamed_3; 41588_2014_BFng3010_MOESM73_ESM.xlsx-S12b_Gene_overlap_details-Unnamed_4
Caption: studies (GWAS) with ulcerative colitis and several other inflammatory diseases (Supplementary Fig. 8 and **Supplementary Table 12**)  Supplementary Table 12Gene overlap. (XLSX 51 kb)
Genes (92): SDF2L1, SLC11A1, IL2RB, PLEK, FEN1, DDC, SOCS1, WNK4, PTPN22, CIITA, IRF8, C5AR1, CYTH4, HOXB5, MYO1F, SLC30A10, CXCR2, LRP4, SLC26A3, AGBL2, UQCR10, GCNT1, RPIA, THEMIS, STAT1, SHISA5, SLC22A4, CCDC116, AMT, IL12RB2, IL18RAP, CORO1A, ICAM1, CCL2, CCL7, PCSK5, GPR65, TIPE3, AKAP19, HOXB9, MANF, CCDC66, GPR18, HOXB4, NKG7, SEMA7A, SPI1, IRF5, PTK6, ICOS, BCL2L15, KCNH6, HK3, CCRL2, HYOU1, H2BC18, CTLA4, LTBP3, PKM, CST6, LY9, CTSH, LYN, CFTR, TUBA4A, SLC15A3, NFIL3, TMEM171, HOXB6, PHLDB1, CD6, HOXB8, C2, ACSL3, NR1D1, MEIS3, GMPPB, CFAP65, STIP1, RILPL2, CD40, SLAMF7, FERMT3, STAT4, FDPS, BSN, SPTBN2, RAC2, CTSW, CYBA, CTTNBP2, ABCC2
